Paper: PMC2646827
Gene lists read by software from the paper's tables and supplementary files (Rummagene). Names were converted to human gene symbols, whatever the organism studied; row order is not kept.

Column: 770a.nxml--Unnamed_0
Caption: In the above article, **Table 3**  Genes involved in OXPHOS and citrate cycle, the two pathways that were upregulated in nondiabetic Asian Indians compared with nondiabetic European AmericansOxidative phosphorylation, P = 0.013NDUFB4COX8ACOX11COX5ACOX7CATP5G3NDUFAB1Citrate cycle, P = 0.015SUCLA2IDH3G
Genes (9): ATP5MC3, COX11, COX5A, COX7C, COX8A, IDH3G, NDUFAB1, NDUFB4, SUCLA2
